Gene lists read by software from the paper's tables and supplementary files (Rummagene). Names were converted to human gene symbols, whatever the organism studied; row order is not kept.

Genes (270): AARSD1, ADA2, ADGRE2, ADGRE5, ADGRF5, AK2, AMIGO2, ANGPTL2, APOM, ARHGAP1, ARHGAP45, ARHGEF12, ATXN3, AZI2, BACC1, BANK1, BECN1, BGN, BIN2, BNIP3L, BOC, BRAP, C9orf40, CA1, CA13, CA3, CALCOCO1, CALCOCO2, CAMSAP1, CC2D1A, CCL2, CCL5, CD226, CD244, CD2AP, CD40LG, CD69, CD72, CD74, CD84, CDC42BPB, CDKN2D, CDON, CEP170, CEP85, CHMP1A, CIRBP, CLEC4D, CMC1, CNP, CNPY4, CNST, COCH, CORO1A, COX5B, CPXM2, CR1, CRACR2A, CRKL, CRTAM, CTSS, CXCL10, CXCL8, DAB2, DAPP1, DBI, DCTD, DCTN1, DDHD2, DNMBP, DTD1, EEF1D, EGF, EHBP1, EIF2AK3, EIF4EBP1, EIF4G3, ELOA, ENO2, ENTR1, ERBB3, ERP29, F11R, FCAMR, FCRL5, FGF21, FKBP14, FKBP1B, FKBP4, FKBP5, FLI1, FLT3LG, FOXJ3, FRMD4B, FXN, GAPDH, GCNT1, GDF15, GIGYF2, GIT1, GLRX, GMFG, GORASP2, GP1BA, GZMA, GZMB, GZMH, HARS1, HDGFL2, HEXIM1, HGF, HHEX, HIP1R, HPCAL1, IKBKG, IL18BP, IL6, IMPACT, INPP5D, INPPL1, IRAG2, IRAK1, IST1, ITGAL, JAM2, KAZN, KIFBP, LAT, LPCAT2, LRCH4, LRRFIP1, LTA4H, LTBP2, LYN, LZTFL1, MAD1L1, MANF, MAP3K5, MARS1, MASP1, MAVS, MECR, MESD, METAP1D, MFAP4, MGMT, MICALL2, MINDY1, MMP8, MMP9, MNDA, MPI, MTHFSD, MTSS1, MTSS2, MYCBP2, MYDGF, MYO9B, MZB1, NACC1, NAMPT, NCK2, NFAT5, NFE2, NFKB1, NFU1, NHERF1, NMNAT1, NPM1, NUCB2, OLR1, OPTC, OSM, PADI4, PCDH17, PDAP1, PDIA4, PEAR1, PFKFB2, PGF, PIBF1, PKLR, PLA2G4A, PLA2G7, PLEKHO1, PLPBP, PLXNA4, PLXNB3, PMVK, PPCDC, PPIB, PPP1R2, PPP3R1, PRTFDC1, PSIP1, PSMD9, PSMG3, PTPN1, PTPN6, PTPRH, RAB44, RABEP1, RABGAP1L, REEP4, RHOC, RNF41, RNF43, RNF5, RRAS, SDC1, SDC4, SDCCAG8, SELP, SEMA3F, SEMA7A, SETMAR, SH2B3, SH3GLB2, SIAE, SKAP2, SLA2, SLAMF7, SLMAP, SMTN, SNRPB2, SPART, STX4, STXBP1, SUGP1, TAB2, TACC3, TAX1BP1, TBC1D17, TBC1D5, TBCB, TGFA, THOP1, TIA1, TINAGL1, TJAP1, TMED8, TMEM106A, TMSB10, TNFAIP2, TNFRSF17, TNFSF14, TNIP1, TOP2B, TOR1AIP1, TPD52L2, TRAF2, TREML1, TRIAP1, TRIM25, TST, TXNDC5, TYMP, UFD1, USP25, VASH1, VCAM1, VTI1A, VWF, WASF1, WASHC3, WFIKKN1, XIAP, YARS1, ZBTB16, ZHX2
Column: 40246_2025_743_MOESM1_ESM.xlsx-Supplementary_Table_2-Supplementary_Table_2_Statistically_significant_markers_identified_in_the_proteome-wide_scan

Genes (34): AK3, ANKLE1, ARHGEF3, BAK1, BIK, CCDC71L, CD9, CDK6, COPZ1, CSRNP1, DGUOK, DOK6, FGB, JMJD1C, MFN2, MRPL12, NDUFV3, PNP, PPP4R1, PRDM16, PRKAB1, SHMT1, SIRPA, SLF2, SNX17, STIM1, STMP1, TAOK1, TERT, TFAM, TINCR, TMCC2, TMEM120B, ZNF639
Column: 40246_2025_743_MOESM1_ESM.xlsx-Supplementary_Table_3-Unnamed_22

Genes (30): AGTRAP, ARL16, CD9, CISD1, DOK6, ID1, IPMK, KIAA2013, LGALS8, LLGL1, LONP1, MFN1, MFN2, MIIP, MYO18A, NDUFV3, NEK6, NRBF2, PLOD1, PPP4R1, PRKAB1, RRM1, SERTAD2, SHMT1, SIRPA, STIM1, STMP1, TFAM, TMCC2, UBE2D1
Column: 40246_2025_743_MOESM1_ESM.xlsx-Supplementary_Table_4-Supplementary_Table_4_Statistically_significant_markers_identified_in_the_TWAS_for_displacement

Paper: PMC11954186
